Source: Rummagene, which extracts columns of genes from supplementary tables. Genes are given as human symbols even where the study used another organism, and not in the table's order.

Genes (1174): ARHGEF7 HOXC8 GLI1 STBD1 RIPK4 CRYBB2 LRTM3 NR2F1 PTPDC1 IL40 ARL4D ATP6V1G2 ATOH8 CEP72 MND1 MOCS3 RTN4RL1 RBFOX2 H2AC11 PPP1R1C RNF224 GOLGA8M VIPR2 AIM2 TTLL6 HENMT1 HOXC6 ZSWIM5 SFXN2 NGEF CBFA2T2 EPCIP CDHR2 AMIGO1 CELSR2 RAB40B RABL2A TMEM201 GABRD COL2A1 CBFA2T3 ZNF821 AOC3 MYLK3 BHLHE23 GAS1 TTLL10 MID1 DBNDD2 CYSRT1 CEACAM18 TGM5 NOL3 ULBP2 GPR137C GDAP1L1 AMZ1 KLC2 RGS19 TMEM150C CIZ1 TMEM38B DENND2B KLHL25 PCDHGC3 DLL1 INHBC ATOH7 ZDHHC15 ARL10 RSPO3 TMEM232 ZCCHC14 SETBP1 SPDYE12 DLL3 PANK1 ZNF774 ZNF599 ZNF382 TMEM238 MISP3 SPRY1 SLC22A1 STK24 WDR93 LKAAEAR1 IRAK1BP1 ODAD3 RTEL1 FAM222A ZNF519 MEX3A SPC25 RALGPS1 IFT22 OIP5 MAPT ZNF665 TUBGCP3 DHRS3 SAMD4B CD320 LCMT2 IL11 TRIB2 LOC102723407 KREMEN1 RNF182 FTO CACNA1C TMEM116 RALGAPB RTN4R GPR146 ACOT4 SLC2A4RG FAM163B GDF10 DMC1 NDUFAF4 TEX30 UNCX GDF6 ARSL SMAD7 XYLB SH2D3C CCDC38 GPR180 TNNT1 TBCE MAL GBP4 MORN1 B3GNT4 STRA6 MN1 PRSS2 C1orf56 DPF1 RIMBP3B CDKN2A CACNA2D2 NEO1 SLC34A3 TJP3 ZNF626 SLC9A3 ATP8B1 CAND2 ASPNAT ZNF443 PITX1 PTPN14 SLC4A4 SHISAL1 IGFBP4 HOXC10 PCDHGA9 PHF21B ING1 GPC1 IRX3 LMTK2 FZD5 WT1 STAU1 NAT14 CKMT2 XKR9 DNAAF4 SPINK4 ILDR2 GPC3 KLHL41 TCFL5 SLC29A4 IQSEC3 PMFBP1 KIF7 GPR25 DIDO1 RAB15 EFR3B NTS SRD5A1 PXYLP1 UTS2R BSN CFAP68 ZCCHC24 CD6 ZFP37 LGALS9C SMAD3 NTM RASL10A SPAG6 ALPP ERVH48-1 OSBPL10 CNRIP1 MCM8 AK8 TBR1 ARHGAP22 AKR1C1 VAC14 FIGNL2 WNT10A RORA TSPAN13 GRHL3 BICD1 KIF1B MAT1A GYG2 PCDHB14 ZNF678 ZFP82 TEKTIP1 FBXL14 CFAP57 AK9 ZNF816 CEP70 YTHDF1 ZNF423 ZNF648 SOBP ZNF808 SPATA33 KBTBD13 HR KIRREL2 TET1 TUBB8 KIAA1958 CRPPA PSD2 ACVR2B ZBTB46 LPAR4 HOXD12 PHLPP1 AKAP5 TEKT2 NLRP6 ARL6 CDT1 MAP10 HSD17B6 ZNF546 FZD1 GPRASP1 SCRT2 MARCKSL1 CYP26A1 KCNB1 MTTP ZIC5 CSRNP3 BCL11B HOXB8 CEP19 ZNF793 RAB23 RAB3IP ACTL6B STARD6 SPSB4 ERCC6L2 IMPG2 KLHL30 KLF8 CACNA1G PLEKHH3 CCDC171 CCDC34 CDHR3 MAPDA HOXC9 SOSTDC1 ARMC9 ENOX1 PPP1R16B TRARG1 OR52N2 APBB1 P3H4 PDE6A TMEM72 TMEM139 TLE6 LZTS1 CACNA1A AJM1 PELI2 CAVIN1 GJA1 SLC7A5 AMOTL2 BICDL1 MBLAC2 FXYD6 B3GALT9 PCDHGB7 CDC7 SHISA2 LGR5 SYCE2 MYO16 HIRIP3 TSKU OTX1 SP7 N4BP3 XPNPEP2 PRDM12 ATXN1L FCRL6 SPAG16 ZNF302 CKLF-CMTM1 CABLES2 NDST3 PPIL1 ZDHHC23 KLLN TEX19 CREG2 SIAH3 ISYNA1 PARD6G TMTC4 REEP6 CBX5 CCDC192 MDK CORO2B MANEAL TRIM9 ZNF503 FOXP2 NAT16 CFAP99 STOX1 WNT3 DBNDD1 FREM3 APLN NRXN3 CDH17 CDON ZNF829 TPX2 TMEM132E BCL2 CRB3 PROSER3 MAMSTR CENPH SLC3A2 DUSP9 CADM4 DBH CCDC87 RIC8B LSM14B RNF225 CTHRC1 SMIM45 TNRC6C EPOP ZNF620 PCDHB7 PCDHB8 BMI1 GATA5 POMGNT2 STAT5A SHD CCL1 TGDS ARHGEF39 ANKRD34A STXBP1 TXNL4B TBX1 SLC38A8 LYG2 NGFR PC STRBP NDE1 FKBP10 ACSL6 PRSS35 IQCH PCDHB3 RPGRIP1L TP53TG5 SRCIN1 PRR18 DAB2IP IRGM CIMIP2C AMH CORIN HSF2BP HOXA11 ARHGEF26 PIK3R3 PCDHB12 CLCN2 SCD5 CCDC180 PHACTR3 IQSEC2 GASK1A UBAC2 LAYN ZNF662 PHF19 TNS4 SLC6A8 FSD1L PCDHB10 KRT2 PAX5 SMIM24 SACK1D C11orf96 CASKIN1 DLX1 PCDH10 CCDC102B C12orf60 AP3S2 CCDC183 CCDC138 SPATA6 ACOT7 CRYBA2 SRMS MAGEE1 ZNF850 MDFI ARPP21 PTK7 DLX2 ADARB2 FGF18 TMEM145 ZNF853 SORBS1 RIBC2 PDE10A NUTM2A RAET1G SH3RF3 TMEM198 PCCA MEF2A SNTA1 ZEB1 ZNF157 MED20 VANGL2 STMN3 FNDC11 DAPL1 LRRC26 ZNF473 SPOCK3 ARSK ARHGEF25 PITPNM3 LRP11 ESRRB DGAT2 IFT81 SLC7A3 HIC1 MYCN CDIN1 HOXB9 ZC3H12B TNFRSF11B DRC5 NOS1AP MTMR11 CHD5 C16orf95 LDB3 TAS1R3 BRPF3 PCDH7 PPP1R36 FOXP4 ZNF442 TGIF2 ABLIM2 C19orf84 FOXD4 ADSS1 GLIS2 SLC35G2 CRB2 MTCL3 RASL10B DIO2 PCGF2 CYP2E1 ZNF512B GADL1 CNIH3 IFIT1 PRR7 HOXA10 EPB41L1 LEF1 CELSR3 RHEBL1 VASH2 SLC2A4 ZNF747 GPR161 ZBTB16 FEV CENPS PLCG1 ZNF595 SLC30A4 FGF9 WDR73 FAM171A2 C1orf53 SLC5A11 IGFBP6 IGSF9B NLRP11 NKD1 GTSF1 UNC5B ANKRD11 NTN3 CLN3 TTC23 PCDHB9 ACSF3 TTC28 MT1E NHSL1 ZNF718 MYCBPAP TLE2 SHC3 MEGF10 CMTM1 DLG2 ZNF646 PLCD3 AOC2 LIME1 CATSPERQ HOXC13 FHDC1 ZNF681 POLG NEDD4L SPEF1 USP49 OR7D2 CTXN1 SIRPG ASTN2 CCDC33 CD38 ZNF528 DHX35 NIPSNAP3B SYT5 AQP1 GEM ZNF469 RIMS3 TMEM200B ZNF253 ZNF727 NKD2 FBXL17 ABTB2 EID3 ZNF610 ZNF256 PHAF1 ZBTB26 CDK20 ZNF488 SKIL RASD2 MCAM USP51 CARF ZNF616 JPH3 RPRD1B ZNF510 SIM2 NOG CATSPER3 CDH2 PDZD4 KCNMB4 DRP2 CDKN2C SLC44A5 CFAP157 FANCC NIPAL1 CMTM4 PHF2 C1QL4 ATP11A ZC3HAV1L PPP1R13B PMAIP1 ASXL1 LRRN1 HOXC12 GPM6A B3GNT9 CAMK2N2 CNTD1 C1orf141 PRELID3B SAYSD1 FER1L6 PDZD8 FANCI ABCA12 NCALD TMEM151B CDK6 EXOC3L1 FRAS1 DNA2 PLEC CHAMP1 ADAMTS2 AJUBA TLR3 RASGRP1 ITGA3 IPO5 CBX2 OTUD7A FGF14 EXTL1 CD8A EEF1A2 TM9SF4 LINGO3 PROZ GRIN1 ZNF320 AVPR2 BRD3 PAX7 BNC2 PTPN3 TAF4 MAMLD1 CECR2 GKAP1 ZNF181 SBK1 TIGD2 ETNK2 GNG10 ZNF280B FAM229B GTF3C4 CPNE1 TPRN DHRS2 EOMES SHISA3 TMEM26 CDH3 CYP27B1 C20orf144 TLCD3B ARMCX4 SLCO4A1 ZFYVE9 TMEM268 TEAD3 SYT2 INHBE USP44 PRR19 ALPG MAST1 ZNF48 GSX1 ZNF703 CXADR FLRT1 IL22RA1 C18orf54 MARVELD1 CNOT12 ZNF618 REEP2 LRFN1 SORCS1 ZNF114 SIRT4 TUBB4B CTNNAL1 TSPAN7 HOXC4 ASCL4 RASSF8 TLN2 PURG OGFOD2 CACFD1 KAZALD1 SPTBN2 GRID1 MCIDAS GLCCI1 MEX3B KYNU RNF152 SPTLC3 UGT8 SMARCE1 TLL2 CACHD1 MADCAM1 SUSD4 FOXO6 NCR1 FCGBP POGLUT2 ANKRD63 HSPB6 SAPCD2 CHODL SKOR1 PABPC4L MED27 ZNF689 GDF9 MYH11 SEPHS2 GNG13 RNFT2 SMC1B CRY1 MAPK8IP2 ZNF415 DISP2 FBXO36 HHIP DOC2A KIF5A RCCD1 RIMBP3C TMEM151A FBN1 ERICH3 DHX38 RAMP2 TXNRD3 MYOZ3 FGFR1 NECTIN1 GATA3 WDR31 TFRC KCNT1 LRRC20 DHODH HRK DNAAF3 CFAP92 PSTK EFNB3 MEIS3 USH1G FUZ SCARF2 TBX10 GPR176 MT2A TICRR EPHA4 RAI14 BOC TAC3 ZNF607 CCDC141 DLG5 ZDHHC22 FLT4 INSRR CHD9 LBX2 ELSPBP1 VPREB1 CCDC40 WDR54 NPHP4 PRB3 CYP1A1 SCG2 ETV7 TCF7 STKLD1 GPR3 ANKRD31 SCRT1 VPS37D TLE3 TTC34 C12orf42 NXN BTN1A1 CLSTN3 ID3 AP1G1 HIC2 FAAH2 CCM2L DZIP3 TUBB2A ZFP90 PLCB4 SLFNL1 COL5A2 GPR135 UCK1 ZFHX3 DISP3 KCTD19 PCDHGA11 SMC2 PGAP1 CCDC85C SSC5D DTHD1 KCNH8 TUBB4A HOXA13 NPAS3 KDM5B KCTD1 SPRED3 TBX6 MFAP4 NAE1 IFT52 CAMSAP1 RASGEF1C CCDC74B PDRG1 PRR33 MYBL2 OR2V1 RBM43 PSMA8 CAMK4 ZNF391 C11orf16 PTK6 CASTOR2 NSG1 ZNF471 IRX5 ZNF184 PPDPF NPTXR GLYATL1B MECOM LNP1 CDC20B ENHO ZNF883 ATP12A ZNF625 LCK E2F7 DIABLO SHANK1 ECEL1 KHDC1 UPF3A ZNF592 DAO CFAP70 C16orf54 GID8 CTNND2 SF3B3 SYP ZBTB39 CYP2U1 ZBTB42 TNR TPP2 ZFP1 GPR150 DYDC2 KCNK17 IGSF9 SYT12 MYT1 PXMP4 GPT2 ATF5 FAT1 ZNF501 ZNF347 MRPL46 ZNF219 CES3 FOXD2 CBFB ONECUT1 CHD6 DEF8 EPB41L5 SLC26A1 ABCC1 ISM1 HOXA2 P2RX2 RGS9BP JAKMIP3 KIR3DL2 PCDHB11 CLPSL2 GCNA DNAJC22 C1QTNF1 ABCG2 NXPH4 DISP1 ACBD7 KLHL32 ZKSCAN2 ABCD2 PDX1 ZIC2 SMO TLX2 LRRN4CL RAE1 CNIH2 TMEM130 PPP4R4 ZBED8 CEP170B PDP2 ZNF724 ENPP6 NKX3-1 EPHB1 DAB1 CPEB3 KCNH3 CDK5R2 ZNF329 PRDM11 BRME1 CUL4A ATP1B2 TEX9 TIGD4 C6orf132 MEX3D DNAI4 C9orf40 LRFN3 MESP1 FOXL1 F10 FANCA ZC2HC1C DMKN RNF157 CDK5R1 MUC12 PRDM8 ARHGEF4 NELL2 VWA5B2 TRIM71 ZNF582 GPR19 SOX12 NUTM2G C2CD4C NFATC2 SGF29 PCID2 NSUN7 BRD3OS RIMBP3 KCNK1 PCDHB13 ARHGAP23 HOXA7 ZNF425 ARMH4 MYADML2 ZNF585B PIERCE2 ZNF660 SRGAP1 NREP CARMIL3 GVQW3 FBXL22 ITPKA PLEKHA6 S100A1 CITED1 MAGI2 AADAT CRIP2 SPATA17 SYNE2 SGCD RNF150 SCN8A CAMKV MYOZ1 KMT2A CYTH3 ORC6 AKR1C2 XXYLT1 CREB3L3 SAMD11 ZNF93 PTPRU ZKSCAN7 C3orf18 CNNM3 EFCAB5 NEK2 GJD3 DYNC1LI2 PNMT CPS1 KIF6 CCR7 GRM1 ANKEF1 RFLNA FANCE ERVFRD-1 MATCAP2 KCTD16 RAB3B SLC4A8 LMO7 CLIC3 FOXO3B CFAP47 ADAM22 RGS5 ZNF569 ANKS6 DQX1 LAG3 ADPRHL1 GARRE1 TTC36 GFRA1 ZNF135 USP2 C21orf58 APLNR KCNC4 EXPH5 ZNF768 PCDHGA10 CD3E CA14 CBARP SGCB SCN3A ZC3H18 LSAMP VGF ZNF497 HEYL IST1 ADGRD1 RDM1 NR3C2 PTPRH FGD1 RHOBTB3 RNLS GPX8 TFR2 DDC RGMB CHN2 THNSL1 ZNF670 SIGLEC8 TMOD1 PPIL6 ANK2 PLXNA2 MAEL ZFTA ITGBL1 CRMP1 TTI1 GLTPD2 C4orf50 NGRN FOXB1 APOLD1 FAM234B HMX3 FAM167A IGF1R DRC4 DLX4 SLC25A25 AUTS2 CA5B STPG3 HRH1 PAX2 RXRA MYO18B MKRN3 LRRC3B ZMYND10 GRAMD2A FAM81A CCNB3 CEP112 ZNF726 PARD6B SLC12A5 XPO6 SCLY NT5E PATZ1 WNK4 RBPJL SPEG NINL ERCC5 SEZ6L2 ZNF629 ZNRF1 ZNF257 HLTF LVRN
Column: mmc2.xlsx-Table_S3-Unnamed_5

Paper: PMC11615591 (part 3 of 3)
